Gene lists read by software from the paper's tables and supplementary files (Rummagene). Names were converted to human gene symbols, whatever the organism studied; row order is not kept.

Genes (17): ARID1A, BAP1, C2, C3, CDKN2A, CDKN2B, MTAP, MTOR, NF2, PBRM1, PIK3CA, PTEN, TERT, TET2, TP53, TSC1, VHL
Column: main.nxml-Table_2-Unnamed_0

Genes (34): APC, ARID1A, ATM, BAP1, CBL, CDKN2A, CDKN2B, CHEK2, DNMT3A, HGF, KDM5C, LRP1B, MET, MLH1, MTAP, MTOR, MUTYH, MYC, NF2, NFE2L2, PBRM1, PIK3CA, PIK3CB, PIK3R1, PTEN, RB1, SETD2, SMARCB1, SPEN, TERT, TET2, TP53, TSC1, VHL
Column: mmc1.docx-4-Gene

Genes (18): ARID1A, BAP1, CDKN2A, CDKN2B, DNMT3A, KDM5C, MTAP, MTOR, NF2, NFE2L2, PBRM1, PIK3CA, PTEN, SETD2, TERT, TET2, TP53, TSC1
Column: mmc1.docx-5-Gene_A

Genes (18): ARID1A, BAP1, CDKN2A, CDKN2B, DNMT3A, KDM5C, MTAP, MTOR, NF2, NFE2L2, PBRM1, PIK3CA, PTEN, SETD2, TERT, TP53, TSC1, VHL
Column: mmc1.docx-5-Gene_B

Genes (37): ATM, ATR, BAP1, BARD1, BRAF, BRCA1, BRCA2, BRIP1, CDK12, CDK4, CDK6, CHEK1, CHEK2, ERBB2, FANCA, FANCL, HRAS, IDH1, IDH2, KRAS, MLH1, MTOR, NBN, NF1, NRAS, PALB2, PDGFRA, PIK3CA, PTCH1, PTEN, RAD51B, RAD51C, RAD51D, RET, SETD2, TP53, TSC1
Column: mmc1.docx-6-Gene

Genes (19): ARID1A, BAP1, C2, C3, CDKN2A, CDKN2B, KDM5C, MTAP, MTOR, NF2, PBRM1, PIK3CA, PTEN, SETD2, TERT, TET2, TP53, TSC1, VHL
Column: mmc1.docx-8-Gene; mmc1.docx-9-Gene

Paper: PMC11876921
